Paper: PMC512282 (part 1 of 2)
Source: Rummagene, which extracts columns of genes from supplementary tables. Genes are given as human symbols even where the study used another organism, and not in the table's order.

Column: 1471-2164-5-50-S5.xls-suppl_table_5-Unnamed_1
Caption: be specifically expressed in the retina/RPE (category I, n = 43) (see additional File **5**)  Additional File 5Partial list of genes known to be expressed specifically in the retina and/or RPE  Click here for file
Genes (42): ABCA4 AIPL1 AOC2 ARR3 CDHR1 CLUL1 CNGB1 CNGB3 CRX GNAT1 GNGT1 GUCA1A GUCA1B GUCY2F IMPG2 LRIT1 MPP4 NPVF NR2E3 OPN1LW OPN1MW OPN1SW OPTC PDC PDE6A RAX RBP3 RCVRN RDH5 RGR RHO RLBP1 ROM1 RP1 RP1L1 RPE65 RS1 SAG SLC1A7 TULP1 USH2A VSX1

Column: 1471-2164-5-50-S3.xls-suppl_table_3-Unnamed_1
Caption: A total of 481,1**3**  Additional File 3List of genes identified exclusively in retina studies  Click here for file
Genes (889): A1BG AANAT AAR2 ABCB9 ABCG1 ABL1 ABRACL ACAP2 ACAT1 ACER3 ACP3 ACRBP ACTL6A ACTN3 ACTR6 ACVR1B ACVR2A ACYP1 ACYP2 ADAMTS17 ADAMTS18 ADGRB2 ADGRV1 AGTPBP1 AIF1 AK5 AKAP3 AKAP4 AKAP7 AKR1C3 ALB ALDH1B1 ALDH3A2 ALG12 ALOX15B AMMECR1 ANAPC10 ANAPC7 ANGPT2 ANGPTL5 AP4E1 AP4M1 AP4S1 AP5M1 APBA1 API5 AQP4 AQP5 ARHGAP11A ARHGAP12 ARHGAP29 ARHGAP33 ARHGEF25 ARL5A ARMC8 ARNT2 ASB14 ASIC2 ASPA ASPN ASTE1 ATF7IP2 ATG10 ATG5 ATL1 ATP23 ATP4A ATP5ME AUTS2 AVEN AXIN1 B3GNT4 BAAT BANK1 BANP BBS7 BCAR3 BCAT1 BCHE BCL2L11 BEX1 BEX2 BHLHE41 BMF BNIP1 BNIPL BOK BRCC3 BRD10 BRI3BP BRIX1 BRPF1 BTBD8 BTC BTD BUB1B C1QTNF3 C6orf136 C9 CABLES2 CABP2 CABP7 CACNA1B CACNA1C CACNA1I CACNA1S CACNG2 CACNG5 CAD CALB1 CAMLG CAPRIN2 CAPS2 CASP8 CAST CAV3 CAVIN2 CBX4 CBX8 CCDC106 CCDC34 CCL1 CCL16 CCN5 CCR1 CCR6 CCZ1B CD163L1 CD300A CD36 CD80 CDADC1 CDC42SE2 CDC5L CDH12 CDH2 CDK11B CDK8 CDKAL1 CDKN2D CDKN3 CDX2 CELF3 CEND1 CENPQ CEP135 CEP15 CEP41 CEP43 CEP44 CEP55 CFAP263 CFAP68 CHMP1B CHODL CHRND CHST1 CHST15 CLCN5 CLDN12 CLDN5 CLIC2 CLIP2 CLPX CLRN1 CLSPN CLUL1 CMAS CNGA3 CNKSR1 CNKSR2 CNMD CNOT6L COG6 COL23A1 COX6B1 CPB2 CPEB1 CPLX4 CPSF2 CRADD CRB1 CRCP CRISP2 CRNKL1 CRP CRYBB1 CSAD CSF2RB CTSV CUX1 CWC27 CXCL9 CYB5R4 CYP21A2 CYP2J2 CYP3A5 DACT1 DBH DCAF12 DCC DCX DDIT3 DDX20 DDX31 DDX52 DDX55 DEFB119 DFFB DHX33 DIABLO DIMT1 DIO2 DIS3 DLG2 DLK2 DNAH7 DNAJB4 DNAJB9 DNAJC1 DNAJC2 DNAJC6 DNAJC9 DNAL4 DOK1 DOK5 DONSON DPEP2 DPM3 DRD1 DROSHA DSEL DSN1 DTD2 DUS1L DUSP11 DUSP18 DUSP2 DUSP7 DUT DYNC2LI1 DYNLRB2 DYNLT3 E2F3 ECI2 ECT2 EDEM1 EED EEFSEC EFCAB11 EGR2 EIF4EBP3 EIPR1 ELAVL2 ELAVL3 ELMO1 ELOVL6 EMC9 ENDOG ENPP1 EPB41L5 EPHB6 EPN1 EPPK1 ERO1B ESM1 EXOG EXOSC1 EXOSC5 EYA3 FABP1 FAM114A2 FAM177A1 FAM234B FARSB FBL FBXO27 FBXO38 FEM1C FGG FGL1 FKTN FLRT1 FMN2 FN3K FRAT1 FRMD8 FRS3 G3BP2 GABRB1 GABRG1 GAL3ST4 GALC GALNT13 GALNT7 GAR1 GARRE1 GAS6 GATAD1 GCGR GCLC GCNT1 GDF10 GGA3 GIPC3 GKAP1 GLCE GLP2R GLRA2 GLRB GM2A GNA13 GNAT2 GNG4 GNL2 GNPDA2 GNRH1 GPC2 GPR107 GPR12 GPR17 GPR183 GPR37 GPR75 GPSM2 GRAP2 GRIA1 GRIK5 GRM7 GRPEL2 GSTT1 GTF2A2 GTF2E1 GTF3C4 GTPBP3 GTPBP4 H1-2 H2AC15 HAPLN1 HAPLN3 HBE1 HBG1 HBS1L HCFC2 HECW2 HELQ HES2 HIF1A HIKESHI HIRA HMGCLL1 HNRNPL HOXA2 HOXD1 HOXD4 HPCAL4 HPX HS6ST1 HSD17B6 HSPBAP1 HTR1F HUS1 HYPK IER3IP1 IFI44 IFIT5 IGFBP1 IGSF1 IL1B ING3 INHBE INPP1 INSM2 IPO11 IRF2BP1 IRF2BPL IRX3 ITGA10 JAZF1 JCHAIN JMJD6 JMY JRKL KAT6A KCNA1 KCNAB1 KCNC3 KCNH5 KCNJ2 KCNK9 KCNMB2 KCNN4 KDM1B KHDC1 KIF13A KIRREL1 KISS1R KLHDC1 KLHL3 KLRK1 KPNA5 KREMEN2 KRT17 KRT6A KRTAP11-1 KYAT1 L1CAM L3MBTL1 LAGE3 LAMP5 LATS2 LCA5 LCN2 LCP2 LGALS2 LGI3 LGR5 LGR6 LGTN LHX2 LIG1 LIMD1 LIPA LMO4 LRFN2 LRP11 LRRC8B LRRC8C LRRFIP1 LRRTM4 LSM3 LSM7 LUM LYAR MAD1L1 MAGEB1 MAGEC1 MAL2 MALT1 MAMDC4 MAN2A2 MAP2K2 MAP3K10 MAP3K8 MAP4K1 MAP4K5 MAPK14 MBIP MCAT MDGA2 MED23 MED30 MED7 MEGF11 MEGF8 MFAP3 MFF MFN1 MGAT2 MGST2 MICAL3 MICU1 MIER1 MIER2 MKRN3 MLF1 MMD MMEL1 MMP15 MMP17 MOB4 MPP3 MPPED1 MRPL19 MRPL40 MRPL44 MRPL46 MRPL57 MRPS14 MRPS34 MRRF MS4A8 MSH2 MSH6 MSMB MSTN MT3 MTUS2 MUTYH MYH7 MYH7B MYL3 MYLK2 MYNN MYO3A NAE1 NCK1 NCOA2 NDUFA6 NDUFAF7 NDUFB4 NECAB3 NEGR1 NEIL2 NES NETO1 NEUROD4 NFATC4 NFIL3 NFKBIB NFX1 NFYB NICN1 NIFK NIT2 NKD2 NLGN3 NOM1 NOX4 NOX5 NPY NR0B1 NR1H3 NR2F2 NRSN1 NT5M NTSR1 NUCB2 NUDT14 NUP54 NXPH2 OAS3 OAT OCLN OLFM2 OMA1 OTUD6B OVGP1 OXCT1 OXGR1 P2RY11 PAF1 PAK3 PANK3 PAPSS1 PAQR7 PARD6B PARG PAXBP1 PCDH20 PCDH9 PCK2 PCSK1 PCYOX1 PDCD7 PDE4A PDE4C PDPN PDZK1 PEX1 PEX11A PEX2 PEX3 PFKFB4 PHACTR3 PHC3 PHF5A PHF6 PHLDA3 PIGL PIK3AP1 PIK3R2 PIN4 PINX1 PIP4P1 PIWIL2 PJA1 PKP2 PLAG1 PLCL1 PLCL2 PLEKHG1 PLGLB1 PLXDC2 PLXNB2 PMM2 PMS1 PMS2 PMVK PNMA2 POGLUT2 POLA2 POLD3 POLN POLR1A POLR1G POLR2H POLR3A POLR3C POLRMT POU4F2 PPEF1 PPHLN1 PPP1R8 PPP6C PRDM4 PRKAR2A PRKAR2B PRKCH PRMT3 PRORP PRPF39 PRPSAP2 PRSS27 PRXL2C PTBP2 PTER PTH2R PTPN4 PTRH2 PUDP PURA PVALB PYDC1 PYGO1 RAB28 RAB3A RAB3C RAB6B RAD51AP1 RAD52 RAD54L2 RAD9B RANBP17 RANBP9 RAP2A RAPGEF5 RASA2 RASGRF1 RASL10A RBL1 RC3H2 RCC2 RD3 RDH8 RECQL4 RELCH RFC1 RFXAP RGL3 RGS20 RGS7 RHOBTB1 RHPN2 RIDA RLIM RNASEH1 RNASEH2C RNF44 RP2 RPGR RPL26 RPL36A RPP30 RPS6KA4 RPS6KB2 RPS6KL1 RRAGC RRM1 RUFY1 SACK1D SAMD4A SAP30 SARDH SAT2 SAV1 SAXO6 SBF2 SCG2 SCG3 SCML4 SCN4B SCRIB SCRT1 SEC24B SELENOV SEMA4D SENP7 SERF1A SERPINB9 SERPINI1 SFTPC SFTPD SFXN5 SHOX SHPK SIAE SIRT1 SIRT5 SLA2 SLAMF6 SLC10A3 SLC12A3 SLC12A7 SLC19A3 SLC22A5 SLC25A14 SLC25A19 SLC25A4 SLC30A8 SLC31A1 SLC3A1 SLC44A4 SLC49A4 SLC4A10 SLC4A1AP SLC6A1 SLC6A9 SLIRP SMIM11 SMN2 SMNDC1 SMS SMURF2 SNAPC1 SNAPC4 SNCA SNRPC SNX14 SNX16 SNX18 SOCS5 SOX15 SP2 SP3 SPACA9 SPAG8 SPAM1 SPECC1 SPIN2A SPINK4 SPIRE2 SPOCK3 SRPK1 SRPX2 ST3GAL1 ST6GALNAC5 ST8SIA4 ST8SIA5 STK11IP STK32C STRN STX1B STX2 STXBP6 SUMF1 SYNDIG1 SYP SYT4 SYT5 TAF1 TAF10 TAF5L TAF7 TAF9B TBP TBX4 TCF7 TCIRG1 TDP2 TEAD3 TEP1 TESK1 TESK2 TET2 TFDP1 TFEC TFG TGM3 THAP12 THOC7 THRSP TIAL1 TIGD2 TIMELESS TIMM13 TIMM17A TK2 TMEM14A TMEM74B TNFSF8 TNMD TNR TOMM40 TP53 TPBG TPPP3 TRAPPC6B TREX1 TRIM15 TRIM24 TRIM34 TRIM36 TRIM42 TRIM58 TRIP4 TRIT1 TRPC3 TRUB1 TSNAX TSPOAP1 TSSK4 TTLL1 TTPA TUBA8 TUBE1 TUFT1 TUSC3 TWSG1 TXN U2AF1L4 UAP1 UBE2E1 UBE2T UGT1A10 UNC50 UNC79 UPB1 UPK2 USH2A USP43 UTP11 VARS2 VAV2 VAX2 VBP1 VGLL2 VIPAS39 VPS4B VWA8 WDFY2 WDHD1 WDR11 WDR12 WDR36 WEE1 WHR1 WWC2 WWOX WWP2 XPO5 XPR1 XRRA1 XYLT1 YME1L1 ZBED3 ZBTB41 ZBTB46 ZCCHC2 ZDHHC15 ZER1 ZFP42 ZFP62 ZFP90 ZFY ZHX1 ZMYM4 ZMYM6 ZMYND12 ZNF143 ZNF154 ZNF165 ZNF189 ZNF195 ZNF197 ZNF229 ZNF233 ZNF268 ZNF282 ZNF286A ZNF354A ZNF365 ZNF415 ZNF439 ZNF441 ZNF8 ZSCAN22 ZSWIM1 ZWINT

Column: 1471-2164-5-50.nxml--Disease
Caption: well as the "retinome-enriched" transcripts (5,051 transcripts) were superimposed onto the disease intervals of **4**  Number of genes mapped to retinal disease lociAAAIEDAXPC1BBS3BBS5BCDCACDCOD2COD4CORD1CORD4CORD8CORD9CRVCYMDEVR3LCA3LCA5LCA9MCDR1MCDR2MCDR3MCDR4MRSTOPA2OPA4PRDRCD1RNANCROA1RP6RP17RP22RP23RP24RP28RP29STGD4USH1AUSH1EUSH2BUSH2CVRNIWFS2WGN1
Genes (24): ADAM9 ADGRV1 ARL6 ATOH7 BBS5 CA4 CACNA1F CAPN5 CISD2 CLEC3B CNOT9 COG6 CYP4V2 FAM161A FLVCR1 GUCY2D LCA5 NMNAT1 OFD1 PROM1 SPATA7 TEAD1 TREX1 VCAN

Column: 1471-2164-5-50-S12.xls-suppl_table_12-Unnamed_1
Caption: genes are expressed in all tissues and represent putative "housekeeping" genes (see additional File **12**)  Additional File 12List of genes present in the reference retinome and partial transcriptomes of heart, liver, prostate  Click here for file
Genes (2011): A2M AAAS AASDHPPT ABCC9 ABCD3 ABHD12 ABHD5 ABI1 ABLIM1 ACAA2 ACADM ACAP2 ACAT1 ACAT2 ACE ACIN1 ACO1 ACO2 ACOT2 ACOX1 ACP1 ACSL3 ACTA2 ACTB ACTG1 ACTR10 ACTR1A ACTR1B ACTR2 ACTR3 ADAM15 ADAMTS1 ADAR ADD1 ADD3 ADIPOR1 ADNP ADPRS ADSS1 ADSS2 AFDN AFF1 AFF4 AGAP3 AGL AGO2 AGPAT1 AGPAT2 AGT AGTRAP AHCY AHI1 AHSA1 AIMP1 AK2 AK3 AKAP12 AKAP13 AKAP9 AKR1A1 AKT1 AKT2 ALCAM ALDH1A1 ALDH2 ALDH4A1 ALDH7A1 ALDOA ALDOB ALS2 AMD1 AMT ANAPC5 ANK3 ANKH ANKRD11 ANP32B ANTXR1 ANXA11 ANXA3 ANXA5 ANXA7 AP1G1 AP2A2 AP2S1 AP3D1 AP3S1 AP3S2 APH1A APH1B APLP2 APMAP APOBEC2 APOE APP APPL1 APPL2 AQP1 AQR ARCN1 ARF1 ARF4 ARF5 ARF6 ARHGAP1 ARHGAP17 ARHGAP26 ARHGAP8 ARHGDIA ARHGEF17 ARHGEF9 ARID1A ARIH1 ARIH2 ARL1 ARL2BP ARL6IP1 ARL6IP5 ARMC8 ARPC1A ARPC2 ARPC4 ARPC5 ARPP19 ASAH1 ASAP1 ASH2L ASL ASS1 ASXL1 ATG3 ATP1A1 ATP1B1 ATP1B3 ATP2A2 ATP2B4 ATP5F1D ATP5IF1 ATP5MC1 ATP5MC3 ATP5MF ATP5MG ATP5MJ ATP5PB ATP5PF ATP5PO ATP6AP1 ATP6AP2 ATP6V0B ATP6V1B2 ATP6V1E1 ATP6V1G1 ATP6V1H ATP9A ATPAF1 ATRAID ATRX ATXN1 AUTS2 AVEN AXL AZIN1 B2M B3GAT3 B3GNT6 B4GALT1 B4GALT5 BABAM2 BACE1 BAG1 BAG3 BAG5 BAG6 BANF1 BAZ1B BAZ2A BBS4 BCAP31 BCAR1 BCCIP BCLAF1 BCS1L BECN1 BEST1 BET1L BEX3 BGN BIN1 BLCAP BLVRB BMAL1 BMF BMPR2 BNIP1 BRD2 BRD4 BRI3 BRK1 BSG BTBD2 BTBD3 BTBD6 BTD BTG2 BTRC BUD23 BZW1 BZW2 C19orf53 C1QA C1QBP C1QTNF1 C1RL C1S C2 C3 C5orf15 CADM1 CALCOCO2 CALD1 CALM1 CALM2 CALM3 CALR CALU CAMK1 CAMK2D CAMK2G CAMLG CAMTA1 CANT1 CANX CAP1 CAP2 CAPN1 CAPNS1 CAPRIN1 CAPS CAPZA1 CAPZB CARD10 CASK CASP9 CAT CAV1 CAV2 CBFA2T2 CBL CBR1 CBX3 CBX7 CCDC80 CCDC85B CCL2 CCL27 CCM2 CCN1 CCND1 CCND2 CCNDBP1 CCNI CCNL1 CCPG1 CCT2 CCT4 CCT6A CCZ1B CD14 CD151 CD164 CD24 CD276 CD47 CD59 CD63 CD74 CD81 CD9 CD99L2 CDC34 CDC37 CDC42 CDC42EP3 CDC50A CDH5 CDK16 CDK3 CDK4 CDKN1A CDKN1C CDV3 CEBPB CELF2 CEP68 CERK CERT1 CETN2 CFAP20 CFAP298 CFAP68 CFH CFL1 CFL2 CGGBP1 CHCHD5 CHD3 CHD4 CHFR CHMP1A CHMP4A CHURC1 CIAO2B CILK1 CIRBP CITED2 CKAP4 CKB CKLF CKM CKS1B CLASP1 CLCN3 CLEC3B CLIC1 CLIC4 CLK2 CLPP CLTA CLTC CLU CMAS CNIH4 CNN3 CNOT7 CNOT8 CNOT9 CNP CNPY2 CNPY3 COA3 COL12A1 COL1A1 COL1A2 COL3A1 COL4A1 COL6A2 COL6A3 COMMD1 COMMD5 COPB1 COPB2 COPE COPG1 COPS2 COPS6 COPS7A COPZ1 COQ4 COQ8A CORO1C COX16 COX4I1 COX5A COX6A1 COX6C COX7B COX8A COXFA4 CPD CPNE1 CPNE2 CPNE3 CPSF6 CPT1B CREB3L2 CREBL2 CREBZF CREG1 CREM CRIM1 CRIP2 CRLS1 CRNKL1 CRYL1 CS CSDE1 CSK CSNK1A1 CSNK2A1 CSNK2A2 CSNK2B CSRNP1 CSRNP2 CSRP1 CST3 CTBP1 CTDNEP1 CTDSP1 CTDSP2 CTDSPL CTNNA1 CTNNB1 CTSA CTSB CTSH CTSL CTSO CTSZ CTTN CUL1 CUL3 CUL4A CUTA CUTC CX3CL1 CXCL12 CYB5A CYBA CYBRD1 CYC1 CYCS CYFIP1 CYP2J2 CYP51A1 CYSTM1 DAAM1 DAD1 DAP DARS1 DAZAP1 DAZAP2 DBI DBNDD2 DCAF7 DCAF8 DCN DCTN1 DCTN2 DCTN4 DCXR DDAH1 DDB1 DDB2 DDOST DDT DDX17 DDX21 DDX23 DDX39A DDX3X DDX42 DDX5 DDX54 DDX56 DDX6 DECR1 DEDD DEDD2 DELE1 DENND2A DENND2B DENR DES DGKZ DHRS7 DHX15 DHX30 DHX36 DHX40 DHX9 DKK3 DLC1 DLD DMAP1 DMPK DMXL1 DNAAF9 DNAJA1 DNAJA4 DNAJB1 DNAJB12 DNAJB6 DNAJC1 DNAJC3 DNAJC30 DNAJC4 DNAJC5 DNAJC8 DNASE2 DNPEP DNTTIP1 DOK4 DPAGT1 DPM1 DPM3 DPP7 DPYSL2 DPYSL3 DR1 DST DTYMK DUSP1 DUSP6 DUT DYNC1LI1 DYNC1LI2 DYNLRB1 DYNLT1 DYRK1A DYRK2 DYSF EBNA1BP2 EBP ECH1 ECM1 ECSIT EDC4 EDF1 EEF1A1 EEF1B2 EEF1D EEF1G EEF2K EFCAB14 EFEMP1 EFNB2 EFTUD2 EGR1 EI24 EID1 EIF1 EIF1B EIF2AK1 EIF2B3 EIF2B5 EIF2S1 EIF2S2 EIF3A EIF3C EIF3E EIF3F EIF3H EIF3L EIF3M EIF4A1 EIF4A2 EIF4B EIF4E2 EIF4EBP2 EIF4EBP3 EIF4G1 EIF4G2 EIF4H EIF5 EIF5A EIF5B EIF6 ELAC2 ELAVL1 ELOB ELOC ELOVL1 ELP2 ELP5 EMILIN1 EMILIN3 EMP1 ENAH ENO1 ENO3 ENSA ENTPD6 EPAS1 EPDR1 EPHX1 EPHX2 EPM2AIP1 EPRS1 ERCC5 ERG28 ERGIC3 ERH ERLEC1 ERRFI1 ESRRA ETF1 ETFA ETV5 ETV6 EVL EWSR1 EXOC1 EXOC5 EXOC7 EXOSC5 EXT2 EZR F8A1 FADS2 FAF1 FAF2 FAH FAM114A2 FAM120A FAM120B FAM162A FAM3A FAM3C FAM50A FAM53C FAM89B FAM8A1 FARSB FASN FASTK FAU FBH1 FBL FBLN5 FBN1 FBRS FBXL3 FBXO21 FBXO32 FBXO9 FBXW2 FBXW4 FCGRT FDFT1 FERMT2 FEZ1 FGFR1 FGFR3 FHIP2A FHL1 FHOD1 FIBP FKBP10 FKBP3 FKBP4 FKBP5 FLAD1 FLII FLNB FLNC FLOT1 FLOT2 FMC1 FMNL2 FN1 FNTA FOLR2 FOXN3 FOXO1 FOXP1 FOXRED1 FRYL FSTL1 FTH1 FURIN FUS FXR1 FXYD5 FYCO1 FZD4 G3BP1 GABARAP GADD45GIP1 GALNT1 GALNT10 GAMT GANAB GAPDH GAR1 GAS1 GATAD2A GATD3 GBP1 GBP2 GCC2 GCN1 GDE1 GET1 GFM1 GFOD1 GGA2 GGNBP2 GHITM GJA1 GLG1 GLO1 GLOD4 GLRX GLRX5 GLS GLUD1 GLUL GM2A GMIP GMPPA GMPR2 GNA12 GNAI1 GNAI2 GNAS GNB2 GNG11 GNG2 GNG5 GNL1 GNS GOLGA2 GOLGA4 GOLGA5 GOLIM4 GOLPH3 GOSR1 GOT2 GPAA1 GPATCH8 GPR107 GPR108 GPT2 GPX1 GPX4 GRB10 GRB2 GRHPR GRINA GRN GRPEL1 GRSF1 GSDMB GSN GSPT1 GSTM3 GSTP1 GTF2A1 GTF2A2 GTF2F2 GTF3C5 GTPBP2 GUK1 GYG1 H1-10 H2AJ H2AZ2 H2BC21 H3-3A H3-3B HACD3 HACL2 HADH HADHA HADHB HAGH HAUS4 HBA2 HBP1 HCFC1 HDAC6 HDLBP HEBP1 HECA HECTD1 HELZ HES1 HEXA HIGD1A HINT1 HINT2 HIPK2 HK1 HLA-A HLA-B HLA-C HLA-DPA1 HLA-DRA HLA-E HLTF HMCES HMG20B HMGB1 HMGN1 HMGN2 HMGN3 HMGN4 HMOX2 HNRNPA0 HNRNPA1 HNRNPA2B1 HNRNPAB HNRNPC HNRNPD HNRNPDL HNRNPH1 HNRNPH3 HNRNPK HNRNPM HNRNPR HNRNPU HNRNPUL1 HOOK2 HP1BP3 HPGD HPRT1 HS6ST1 HSBP1 HSD17B10 HSD17B12 HSD17B4 HSD17B8 HSF1 HSP90AA1 HSP90AB1 HSPA1A HSPA5 HSPA8 HSPA9 HSPB1 HSPD1 HSPG2 HSPH1 HYAL2 IARS1 ICA1 ICMT ID1 ID2 ID4 IDE IDH1 IDH2 IDH3A IDH3B IDI1 IDS IER2 IFI44 IFI6 IFIT1 IFITM1 IFITM3 IFNAR1 IFNAR2 IFNGR1 IFRD1 IFT57 IGF2R IGFBP2 IGFBP5 IGFBP7 IL13RA1 IL33 ILF2 IMMT IMPDH1 IMPDH2 INPP4A IPO5 IRAK1 IRF2BP2 IRS2 IRX3 ISCU ITFG1 ITFG2 ITGA1 ITGA7 ITGA9 ITGB1BP1 ITGB3BP ITGB5 ITM2B ITM2C ITSN1 IVNS1ABP JARID2 JPT1 JUN JUP KARS1 KAT6A KBTBD2 KDELR1 KDELR2 KDELR3 KDM5A KDM5B KDSR KHDRBS1 KHSRP KIAA1191 KIF5B KLF13 KLF3 KLF4 KLF6 KLHDC2 KMT2A KMT2E KPNA2 KPNA6 KPNB1 KRAS KRT10 KRT19 KRT8 LAMB2 LAMP1 LAMP2 LAMTOR3 LAMTOR5 LANCL1 LAP3 LAPTM4A LAPTM4B LAPTM5 LARP4B LARS1 LCP1 LDHA LDHB LDLR LDLRAD4 LENG8 LEPR LEPROTL1 LGALS1 LGALS3 LGALS8 LGMN LIMS1 LITAF LMAN1 LMNA LMNB1 LPCAT3 LRIG1 LRP1 LRP10 LRPAP1 LRRC59 LRRFIP1 LSM5 LSM6 LSM7 LTA4H LTAP1 LTBP1 LTBP4 LTV1 LUC7L LUC7L2 LUC7L3 LY6E LYNX1 LYPLA1 LYPLAL1 MACF1 MACROH2A1 MAEA MAF MAF1 MALSU1 MAN1A2 MANF MAOA MAP1B MAP1LC3B MAP2K1 MAP2K2 MAP2K7 MAP3K2 MAP4 MAP4K3 MAP4K4 MAPK1 MAPK14 MAPK7 MAPKAP1 MAPRE2 MARCHF7 MARCKS MAT2A MATN2 MATR3 MAZ MB MBNL1 MCAM MCCC1 MCEE MCL1 MCM2 MCM3AP MCM5 MCRS1 MCTS1 MDH1 MDH2 MEA1 MED4 MEF2A MET METAP2 METTL3 METTL9 MFAP1 MFF MFN2 MGAT1 MGAT4B MGLL MGST2 MGST3 MIMS2 MITF MKKS MKLN1 MKNK1 MLEC MLX MMADHC MMP2 MMUT MOB1A MOB4 MORF4L1 MORF4L2 MPG MPHOSPH6 MRPL10 MRPL11 MRPL14 MRPL15 MRPL19 MRPL2 MRPL20 MRPL21 MRPL22 MRPL23 MRPL27 MRPL3 MRPL30 MRPL32 MRPL37 MRPL38 MRPL44 MRPL46 MRPL49 MRPL51 MRPL52 MRPL54 MRPL55 MRPL9 MRPS15 MRPS2 MRPS21 MRPS23 MRPS25 MRPS34 MRPS35 MRPS5 MRPS6 MRPS7 MRPS9 MRS2 MSN MT1F MTCH1 MTCH2 MTDH MTFP1 MTFR1 MTIF3 MTMR4 MTOR MTPN MTSS1 MTURN MTX1 MUS81 MXD4 MYD88 MYDGF MYG1 MYH10 MYH11 MYH8 MYH9 MYL6 MYL6B MYL9 MYO1B MYO1C MYO1D MYO6 N4BP2L2 NACA NAE1 NAGA NAP1L1 NAV1 NBL1 NCAM1 NCBP3 NCK2 NCKIPSD NCOA3 NCOR2 NCSTN NDEL1 NDFIP1 NDFIP2 NDRG1 NDRG2 NDUFA11 NDUFA12 NDUFA13 NDUFA5 NDUFA7 NDUFA8 NDUFA9 NDUFAB1 NDUFB5 NDUFB9 NDUFS1 NDUFS3 NDUFS5 NDUFS6 NDUFV2 NDUFV3 NEB NEDD4L NENF NES NET1 NEU1 NEXN NFE2L1 NFE2L2 NFIA NFIB NFIL3 NFKB1 NFKBIA NFX1 NFYC NHERF1 NHP2 NHSL3 NID1 NIF3L1 NINJ1 NISCH NIT1 NIT2 NKTR NME1 NME3 NME4 NMRAL1 NMT1 NNMT NOL7 NOP10 NOP16 NOTCH1 NPDC1 NPEPPS NPHP3 NPLOC4 NR1H2 NR2C2 NRAP NRDC NSD2 NSDHL NT5DC1 NTMT1 NUCB1 NUCLEOLIN NUDC NUDT3 NUDT5 NUMA1 NUP133 NUP88 NUTF2 OAZ1 OAZ2 ODC1 OFD1 OGA OGDH OGT OPTN ORC4 ORMDL2 ORMDL3 OS9 OSBPL1A OSBPL8 OSBPL9 OXA1L P3H2 P4HB PA2G4 PABPN1 PACS1 PAFAH1B1 PAFAH1B2 PAICS PAIP1 PAIP2 PAPOLA PARL PARP1 PARVA PATZ1 PCBD1 PCBP1 PCDHGC3 PCF11 PCMT1 PCNA PCSK7 PCYOX1 PDCD11 PDCD2 PDCD4 PDCD6 PDCD6IP PDE2A PDE4DIP PDE7A PDE8A PDGFRA PDHB PDLIM5 PDPK1 PDPR PEA15 PECAM1 PEX10 PEX19 PEX2 PFDN2 PFKL PFKM PGAM1 PGD PGK1 PGM1 PGRMC1 PGRMC2 PHB2 PHF11 PHF13 PHLDA1 PHLDB2 PHPT1 PHYH PI4K2A PI4KB PIGC PIGH PIGM PIK3C3 PIK3R1 PIN1 PITPNA PITPNC1 PKD1 PKIG PKM PKP1 PKP4 PLA2G2A PLA2G4C PLAA PLEC PLEKHA1 PLEKHF2 PLEKHJ1 PLIN2 PLK2 PLOD1 PLOD3 PLP2 PLPP1 PLPP3 PLPPR2 PLRG1 PLS3 PLXNB2 PLXND1 PMEPA1 PMP22 PMPCA PNKD PNPLA2 PNRC2 POFUT1 POFUT2 POLD4 POLDIP2 POLR1H POLR2G POLR3E POLR3H POMP POMT1 POPDC2 POR PPAN PPDPF PPFIA1 PPHLN1 PPIA PPIB PPIH PPIL2 PPIL4 PPM1G PPP1CB PPP1R12B PPP1R1A PPP1R2 PPP1R3C PPP1R7 PPP1R8 PPP2CA PPP2CB PPP2R2D PPP2R5C PPP3CA PPP3CB PPP4R1 PPT1 PRDX1 PRDX2 PRDX4 PRDX6 PRKAB1 PRKAB2 PRKAG1 PRKAR1A PRMT1 PRMT5 PRNP PRORP PRPF4 PRPF40A PRPF8 PRRC2A PRRC2C PRUNE1 PSAP PSAT1 PSMA3 PSMA4 PSMA5 PSMA7 PSMB1 PSMB2 PSMB3 PSMB4 PSMB5 PSMB6 PSMB7 PSMC1 PSMC3 PSMC4 PSMC6 PSMD1 PSMD10 PSMD11 PSMD12 PSMD2 PSMD7 PSMD8 PSME3 PSME3IP1 PSME4 PSMF1 PSMG1 PSPC1 PTGFRN PTGR1 PTP4A1 PTP4A2 PTPN11 PTPN12 PTPRA PTPRK PTTG1IP PUM2 PURB PYGB PYGO2 QDPR QKI QSOX1 RAB11A RAB11B RAB14 RAB1A RAB1B RAB21 RAB2A RAB2B RAB31 RAB34 RAB5A RABAC1 RABGAP1 RABGEF1 RAC1 RACK1 RAD21 RAD23B RAF1 RALBP1 RALGAPB RALGDS RAMP2 RAMP3 RAN RANBP1 RANBP2 RANBP9 RAP1A RAPH1 RARRES2 RARS1 RBBP4 RBBP6 RBBP7 RBM10 RBM15B RBM17 RBM23 RBM3 RBM39 RBM5 RBM8A RBMX RBPJ RBPMS RBX1 RC3H2 RCAN2 RCC2 RDH14 RDX RELA REPIN1 RERE RGCC RGS5 RHBDD3 RHEB RHOA RHOB RING1 RNASE4 RNF10 RNF11 RNF114 RNF13 RNF4 RNF7 RNH1 RNPS1 ROCK2 RPA1 RPA2 RPL10 RPL13 RPL15 RPL17 RPL18 RPL19 RPL21 RPL22 RPL23 RPL24 RPL27 RPL27A RPL28 RPL3 RPL30 RPL31 RPL32 RPL34 RPL35 RPL35A RPL36 RPL36A RPL37 RPL37A RPL38 RPL39 RPL4 RPL41 RPL5 RPL7 RPL8 RPLP1 RPRD1A RPS11 RPS12 RPS14 RPS15A RPS16 RPS17 RPS18 RPS19 RPS20 RPS23 RPS24 RPS25 RPS27L RPS28 RPS29 RPS3 RPS3A RPS5 RPS6 RPS7 RPS9 RPSA RRAGC RRBP1 RSL24D1 RSU1 RTF1 RTN3 RTN4 RTRAF RUFY2 RUFY3 RWDD1 RXRA RXRB RYBP S100A10 S100A8 S100A9 S1PR3 SAFB SAP18 SAP30BP SAR1A SAT1 SAT2 SBDS SCARB1 SCCPDH SCD SCYL1 SDC4 SDCBP SDCCAG8 SDHB SDR39U1 SEC11A SEC13 SEC23IP SEC62 SEC63 SEL1L SELENOF SELENOK SELENON SELENOP SELENOS SELENOT SEMA3C SEPTIN2 SEPTIN7 SEPTIN8 SERBP1 SERINC3 SERP1 SERPINA3 SERPINB6 SERPINE2 SERPINF1 SERPINH1 SESN1 SESN3 SET SF3A1 SF3A3 SF3B1 SF3B3 SF3B5 SFPQ SGCB SGPL1 SH3BGRL SH3BGRL2 SH3BGRL3 SH3GL1 SH3GLB1 SH3YL1 SHISA5 SHMT2 SIAH1 SIAH2 SIRT2 SIVA1 SKP1 SKP2 SLAIN2 SLC12A2 SLC16A3 SLC18A2 SLC20A2 SLC25A1 SLC25A3 SLC25A39 SLC25A6 SLC2A1 SLC30A1 SLC30A9 SLC35A2 SLC35D2 SLC36A1 SLC38A1 SLC39A3 SLC41A1 SLC44A2 SLC75A1 SLIRP SMARCA5 SMARCC1 SMARCD1 SMARCD2 SMARCE1 SMG5 SNAPIN SNRK SNRNP200 SNRNP25 SNRNP27 SNRPA1 SNRPB SNRPB2 SNRPE SNRPN SNU13 SNX11 SNX15 SNX17 SNX3 SNX4 SNX5 SNX9 SOD1 SOD2 SON SORBS1 SORT1 SOX4 SP1 SPARC SPART SPCS1 SPIDR SPNS1 SPOP SPRYD7 SPSB3 SPTBN1 SPTLC2 SQOR SREBF2 SRF SRP14 SRP68 SRP72 SRPRB SRRM1 SRSF1 SRSF11 SRSF2 SRSF3 SRSF4 SRSF5 SRSF6 SRSF7 SRSF8 SS18 SSBP3 SSBP4 SSR1 SSR3 SSR4 SSRP1 SSU72 ST13 STAB1 STAG3 STARD10 STARD7 STAT1 STAT6 STAU1 STBD1 STEAP1 STIM1 STK17A STK24 STMN1 STOM STOML2 STUB1 STX16 STX4 STX5 SULF2 SUMO2 SUMO3 SUN1 SUN2 SUPT5H SUPT6H SUPT7L SURF1 SURF4 SVIL SYNCRIP SYNE1 SYNGR1 SYNGR2 SYPL1 TACC1 TAF11 TAF9 TAGLN TAGLN2 TANK TAPBP TAPBPL TARBP1 TARDBP TARS1 TASOR TAX1BP1 TBC1D1 TBC1D20 TBC1D4 TBCB TBCD TBL1X TBL1XR1 TCEA1 TCF12 TCF4 TCN2 TCP1 TDG TEAD1 TECR TES TEX2 TEX261 TFE3 TFG TFIP11 TFPI TGFBI TGOLN2 THAP4 THBS1 THOC7 THRAP3 TICAM1 TIE1 TIMM10 TIMM13 TIMM17A TIMM17B TIMM21 TIMM22 TIMM50 TIMM8B TIMMDC1 TIMP1 TIMP2 TIMP3 TJP1 TJP2 TKT TLE5 TM4SF1 TM9SF1 TM9SF2 TM9SF3 TMBIM6 TMED10 TMED2 TMED3 TMED4 TMEM14A TMEM14C TMEM165 TMEM176A TMEM181 TMEM184B TMEM230 TMEM242 TMEM259 TMEM59 TMEM63A TMEM94 TMOD3 TMPO TMSB4X TMX4 TNFAIP3 TNFRSF1A TNPO1 TNPO2 TNS1 TNS2 TOM1L1 TOM1L2 TOMM7 TOMM70 TOP1 TOP2B TOPBP1 TP53INP2 TPCN1 TPD52L2 TPM1 TPM3 TPRKB TPT1 TRAK2 TRAM1 TRAP1 TRAPPC1 TRAPPC12 TRAPPC4 TRAPPC5 TRIM2 TRIM26 TRIM41 TRIM47 TRIO TRIP12 TRMT112 TRNAU1AP TSC1 TSC22D1 TSC22D3 TSNAX TSPAN12 TSPAN7 TSPYL1 TTC1 TTC3 TTC4 TTYH2 TUBA1A TUBA1B TUBB TUBB6 TUFM TUSC2 TWF1 TXN TXNDC12 TXNDC5 TXNIP TXNL1 TYK2 U2AF1 U2AF2 U2SURP UBA3 UBA52 UBAC1 UBE2B UBE2D3 UBE2E1 UBE2F UBE2G1 UBE2H UBE2J1 UBE2K UBE2Q1 UBE2R2 UBE2V1 UBE2V2 UBE3A UBN1 UBQLN1 UBQLN2 UBQLN4 UBXN6 UFC1 UFD1 UFM1 UHRF1 UNC119 UQCR10 UQCRB UQCRC2 UQCRFS1 UQCRH USP11 USP14 USP22 USP24 USP47 USP7 USP9X UTP11 UTP18 VAPA VAPB VARS2 VAT1 VCP VDAC1 VDAC2 VDAC3 VEGFA VIM VMP1 VPS28 VPS29 VPS35 VPS36 VPS39 VPS45 VTA1 VWF WARS1 WASHC3 WASL WDFY2 WDR1 WDR11 WDR12 WDR26 WDR77 WDR82 WDR83OS WIPF1 WNK1 WNK2 WRNIP1 WSB1 WTAP XBP1 XPA XPO1 XRCC5 XRCC6 XRN2 YAP1 YARS2 YBX1 YBX3 YIF1A YIPF1 YPEL5 YTHDC1 YWHAB YWHAE YWHAH YWHAQ YWHAZ YY1 ZBTB4 ZC3H15 ZC3HAV1 ZCCHC14 ZCCHC3 ZCRB1 ZDHHC3 ZDHHC6 ZEB2 ZFAND5 ZFP36 ZFP36L1 ZFP91 ZFPL1 ZFYVE1 ZFYVE26 ZHX1 ZNF148 ZNF207 ZNF24 ZNF331 ZNF384 ZNF451 ZNF593 ZNF622 ZNF76 ZNF84 ZRANB1 ZYX

Column: 1471-2164-5-50-S7.xls-suppl_table_7-Unnamed_1
Caption: of completeness of the adult mammalian retinome, we compared the LocusLink IDs of the 13,03**7**  Additional File 7Partial list of genes known to encode retina / RPE proteins  Click here for file
Genes (255): AADAT ABCB1 ABLIM1 ACHE ADCY1 ADCY2 ADCY3 ADCY4 ADCY9 AGRN AIMP1 ARG2 ARL3 ASMT ATF4 ATP1A1 ATP1A2 ATP1A3 ATP1B1 ATP1B2 ATP1B3 ATP2B1 ATP2B2 ATP2B3 ATP2B4 BDNF BSG BSN CABP1 CABP5 CALB1 CALB2 CAPN10 CCK CD14 CD68 CETN1 CETN2 CHAT CLCN2 CLDN1 CLIC6 CLU CNTFR CPLX1 CRY2 CRYAA CST3 CTNND1 DAB1 DBI DCC DLG1 DLG2 DLG3 DLG4 DLX2 DRD1 DTNA DTNB ECE1 EDN1 ENO2 EPHA3 EPHA7 ESR1 ESR2 FGF5 FGF9 FGFR1 FUT4 GABBR1 GABRA1 GABRA2 GABRA3 GABRA4 GABRA6 GABRB1 GABRB2 GABRB3 GABRG2 GABRR1 GABRR2 GAD1 GAD2 GDI1 GFAP GJA1 GJA5 GJB2 GJB6 GJC1 GJD2 GLRA1 GLRA2 GLRA3 GLRB GLUL GNG13 GOT1 GOT2 GPHN GPT GRIA1 GRIA2 GRIA3 GRIA4 GRIK1 GRIK2 GRIK3 GRIK5 GRIN1 GRIN2A GRIN2B GRIN2C GRIN2D GRIN3A GRM1 GRM2 GRM4 GRM5 GRM6 GRM7 GRM8 HCN1 HCN2 HCN3 HCN4 HPCA HSP90AA1 IGF1R IMPG1 ITGAV ITGB1 KCNJ10 KCNJ13 KCNJ16 KCNJ2 KDR KIF3A LGALS1 LGALS3 MAP1B MIF MLH3 MTNR1B MYL4 MYOC NCS1 NEFL NES NLGN1 NOS1 NPDC1 NPY NTF3 NTN1 NTRK1 NTRK2 OCLN OPN4 P2RX3 P2RX4 PAX6 PCLO PCP4 PECAM1 PITPNM1 PITPNM2 PITPNM3 PKD2L1 PLAUR PLD1 PLEKHB1 POU4F2 PPEF2 PRDX6 PRKCA PRKCB PRL PTGS1 PTGS2 PTP4A1 PVALB RAB3A RDH11 RDH13 RPH3A RPSA RXRA RXRB RXRG S100B SDK1 SDK2 SHANK2 SHC2 SIGMAR1 SLC12A5 SLC16A1 SLC16A3 SLC16A4 SLC17A6 SLC17A7 SLC18A2 SLC1A1 SLC1A2 SLC1A3 SLC2A1 SLC32A1 SLC4A4 SLC6A6 SLCO1A2 SLCO1B1 SLCO4A1 SNAP23 SNAP25 SNCA SNCB SNCG SORBS3 SPARC SSTR1 SSTR2 SSTR4 STX1B STX3 SV2A SV2B SV2C SYN1 SYNGR1 SYNPR SYP SYT1 SYT2 SYT3 TACR1 TACR3 TBCC TF TFRC TH THBS4 TNF TNFRSF1A TNMD UCHL1 VAMP1 VAMP2 VDAC1 VEGFA VIM VSX2 VTN
